Paper: PMC8949653
Gene lists read by software from the paper's tables and supplementary files (Rummagene). Names were converted to human gene symbols, whatever the organism studied; row order is not kept.

Column: 41419_2022_4720_MOESM4_ESM.xlsx-1-Gene_Symbol
Caption: Supplementary Table S3
Genes (395): A2M, AASDHPPT, ABCB7, ABCF2, ABHD14B, ACAT1, ACTB, ACTG1, ACTG2, ADRM1, AHNAK, AHSA1, AK1, ALB, ALDH18A1, ALDH1A3, ANGPT2, ANXA2, APRT, ARCN1, ARG1, ASNS, ATAD3B, ATP1A2, ATP5F1A, ATP5F1B, ATP5F1C, ATP5PB, AZGP1, BLVRA, BRD8, C1QBP, CACYBP, CAD, CALML5, CAND1, CAPZA2, CASP14, CAT, CCT2, CCT3, CCT4, CCT5, CCT6A, CCT7, CCT8, CDC37, CDK1, CDSN, CENPV, CKB, CLPTM1, CNTRL, CPNE8, CREB1, CSDE1, CSE1L, CSNK2B, CSTA, CTPS1, CTRL, CTSD, DARS1, DARS2, DBN1, DCAKD, DCD, DDX17, DDX18, DDX19B, DDX21, DDX27, DDX39A, DDX39B, DDX3X, DDX5, DDX50, DDX52, DDX6, DHX30, DHX9, DIRAS2, DIS3, DLST, DNAJB6, DNAJC7, DSC1, DSG1, DSP, EEF1A1, EEF1A2, EEF1G, EEF2, EIF2AK2, EIF2B1, EIF2S3, EIF3CL, EIF3D, EIF3F, EIF3I, EIF3L, EIF4A1, EIF4A3, ELAVL1, EMC8, EMD, ENO1, EPRS1, FABP5, FARSA, FARSB, FASN, FBLL1, FDPS, FLG, FLG2, FXR1, GALK1, GAPDH, GART, GMPS, GNL3, GTPBP1, H1-0, H1-2, H2AC20, H2BC21, H4C1, HADHB, HBB, HBE1, HDAC1, HNRNPA0, HNRNPA2B1, HNRNPA3, HNRNPC, HNRNPD, HNRNPH1, HNRNPH3, HNRNPK, HNRNPL, HNRNPM, HNRNPU, HP1BP3, HRNR, HSD17B10, HSP90AA1, HSP90AB1, HSP90B1, HSPA5, HSPA8, HSPA9, HSPD1, HYOU1, IARS1, IGF2BP1, IGF2BP3, IPO4, IRS4, JUP, KHSRP, KIF11, KPLCE, KPNA3, KPRP, KRT1, KRT10, KRT14, KRT16, KRT17, KRT2, KRT5, KRT6A, KRT6B, KRT77, KRT78, KRT80, KRT82, KRT9, LARS1, LBR, LCK, LDHA, LDHB, LDHC, LMNB1, LMNB2, LRPPRC, LYZ, MACROH2A1, MACROH2A2, MAGED2, MATR3, MCM2, MCM3, MCM4, MCM5, MCM6, MCM7, ME3, MRI1, MRTO4, MT-CO2, MTHFD1, MYBBP1A, MYH10, MYH14, MYH9, NACA, NAMPT, NOLC1, NONO, NOP2, NOP58, NPM1, NUCLEOLIN, NUP93, OTUB1, PA2G4, PARP1, PCBP1, PCBP2, PCNA, PDCD6IP, PDHB, PES1, PFKL, PGAM5, PGD, PHB1, PHB2, PHGDH, PIP, PKM, PKP1, PNLIP, PPA1, PPP1CC, PRDX1, PRDX2, PRDX6, PRKDC, PRPS2, PRSS1, PRSS2, PRSS3, PSMA3, PSMA5, PSMC2, PSMD11, PSMD2, PSMD3, PSMD8, PYCR1, QNG1, RAB11A, RAB21, RAB33B, RAB5C, RAB7A, RALY, RAN, RARS1, RBM39, RBMX, RCC1, RDH11, RECQL, RFC2, RFC5, RPL10, RPL10A, RPL11, RPL12, RPL13, RPL13A, RPL14, RPL15, RPL17, RPL18, RPL18A, RPL19, RPL21, RPL23A, RPL24, RPL26, RPL28, RPL29, RPL3, RPL4, RPL5, RPL6, RPL7, RPL7A, RPL8, RPLP0, RPN1, RPN2, RPS11, RPS2, RPS3, RPS3A, RPS4X, RPS5, RPS6, RPS7, RPS8, RPS9, RPSA, RSL1D1, RUVBL1, RUVBL2, RYR2, S100A7, S100A8, S100A9, SBDS, SEC22B, SEMG1, SEMG2, SERPINB12, SERPINB3, SF3B1, SF3B3, SFXN1, SLC16A1, SLC25A10, SLC25A11, SLC25A12, SLC25A3, SLC25A5, SLC7A5, SMARCA5, SMC3, SNRPA1, SNRPB, SNX2, SPNS1, SPRR2D, SPRR3, SRM, SRP68, SRPRB, SRRM2, SRSF1, SRSF2, SRSF4, SRSF6, SRSF7, SRSF8, SSRP1, STOML2, STT3A, SUMO4, SUPT16H, TALDO1, TARDBP, TARS1, TCP1, TGM3, TIPRL, TMEM33, TOP2A, TOP2B, TPI1, TPM3, TRA2A, TRA2B, TRAP1, TSFM, TUBA1A, TUBA1B, TUBA4B, TUBB, TUBB3, TUBB4B, TUFM, TXN, UBA2, UBA52, UBE2M, UQCRC2, USP14, UTS2, VDAC2, VDAC3, VIM, VPS29, WDR77, XPO1, XRCC6, YARS1, YIF1B, YWHAQ, YWHAZ
